Gene lists read by software from the paper's tables and supplementary files (Rummagene). Names were converted to human gene symbols, whatever the organism studied; row order is not kept.

Genes (16): PROX1 CAPN10 MACF1 ADCY5 GRB14 THADA COBLL1 RND3 NOTCH2 BCL11A TMEM163 GCKR FAF1 C2CD4B IGF2BP2 IRS1
Column: genes-06-00087.pdf-0-Gene_Nearest_Gene

Genes (15): ANKRD55 ARL15 ST6GAL1 PPARG ZBED3 PSMD6 TRA2B SDHAF4 TMEM154 UBE2E2 CDKAL1 WFS1 IGF2BP2 MAEA LPP
Column: genes-06-00087.pdf-1-GENE_Nearest_Gene

Genes (12): ANK1 JAZF1 ZFAND3 KLF14 HLA-B KCNK16 GLIS3 TP53INP1 DGKB SLC30A8 CDKN2B GCK
Column: genes-06-00087.pdf-2-GENE_Nearest_Gene

Genes (14): ARAP1 GLIS3 ADRA2A TLE1 HHEX GRK5 KCNJ11 PTPRD ZMIZ1 TCF7L2 CRY2 VPS26A INS-IGF2 FADS1
Column: genes-06-00087.pdf-3-GENE_Nearest_Gene

Genes (17): CCND2 KLHL42 SPRY2 HMGA2 RASGRP1 KCNQ1 DCD SGCG HNF1A MPHOSPH9 HMG20A AP3S2 IGF1 PRC1 ZFAND6 MADD MTNR1B
Column: genes-06-00087.pdf-4-GENE_Nearest_Gene

Genes (11): LAMA1 DUSP9 HNF4A PEPD CCNQ BCAR1 HNF1B MC4R GIPR FTO SRR
Column: genes-06-00087.pdf-5-GENE_Nearest_Gene

Genes (18): LYPLAL1 GRB10 TCERG1L SLC2A2 PDGFC GIPR MADD PPP1R3B IRS1 TAF11 PCSK1 OR4S1 LARP6 SNX7 MSMO1 SGSM2 DPYSL5 VPS13C
Column: genes-06-00087.pdf-6-Unnamed_2

Genes (12): TBC1D30 CCND2 ABO KANK1 GPSM1 PDX1 SLC30A8 MADD PAM HNF1A PPIP5K2 ATG13
Column: genes-06-00087.pdf-7-GENE_Nearest_Gene

Paper: PMC4377835
